Paper: PMC7058362
Source: Rummagene, which extracts columns of genes from supplementary tables. Genes are given as human symbols even where the study used another organism, and not in the table's order.

Column: pbio.3000603.s026.xlsx-Fig_S8F-Unnamed_1
Caption: insulin levels (n = 23–24). The data underlying this figure may be found in **S2 Data**  The underlying data in S1–S14 Figs.(XLSX)  Click here for additional data file
Genes (10): ADIPOR2, ATF3, FGF21, IL4, KLF15, PCK1, PTPN1, SREBF1, TLR4, UCP3

Column: pbio.3000603.s026.xlsx-Fig_S9F-Relative_mRNA_levels_genes_associated_with_focal_adhesin
Caption: insulin levels (n = 23–24). The data underlying this figure may be found in **S2 Data**  The underlying data in S1–S14 Figs.(XLSX)  Click here for additional data file
Genes (6): CAV1, CDC42, COL6A2, MYLK, SOS1, VCL
